Paper: PMC6927105
Source: Rummagene, which extracts columns of genes from supplementary tables. Genes are given as human symbols even where the study used another organism, and not in the table's order.

Column: 12920_2019_Article_624.nxml--Gene_name
Caption: respect to each gene, are listed with their p-values, and related literature, in Table **6**  Ten top-ranked genes in GBM by Cox-PASNetPRLFGF22MAPK9IL22IFNA5FGF5AGTR1JUNDRD5HTR7
Genes (10): AGTR1 DRD5 FGF22 FGF5 HTR7 IFNA5 IL22 JUN MAPK9 PRL
